Paper: PMC10772820 (part 2 of 2)
Source: Rummagene, which extracts columns of genes from supplementary tables. Genes are given as human symbols even where the study used another organism, and not in the table's order.

Column: mmc4.xlsx-Genes_incr_Human_NAS-SYMBOL
Caption: Multimedia component 4
Genes (826): AACS, AAGAB, ABCB8, ABCC10, ABCC4, ABCC5, ABI3, ABR, ABRACL, ACER2, ACHE, ACKR3, ACKR5, ACLY, ADA, ADAM17, ADAMTSL2, ADCK1, ADM, ADO, ADPRH, ADPRS, AEN, AGTPBP1, AIF1, AJM1, AKR1B1, ALOX5AP, ALPK3, AMIGO2, AMPD3, ANGPTL2, ANKRD1, ANKRD29, ANLN, ANO4, ANXA1, AP2S1, APBB1IP, APOBR, APOC1, AQP4, ARF1, ARF3, ARF6, ARHGAP11A, ARHGAP30, ARHGAP9, ARHGDIA, ARHGEF16, ARL2BP, ARL4A, ARL6IP5, ARLN, ARMCX3, ARPC1B, ARPC2, ARPC4, ARPC5, ARPC5L, ARPP19, ARRDC2, ASAH1, ATF3, ATG101, ATG7, ATL3, ATXN7L2, AURKB, B3GALT6, B3GLCT, B3GNT5, BAK1, BATF, BCAP29, BCAP31, BCAT1, BICDL1, BIRC5, BLVRA, BMP2, BPNT2, BSG, BTG2, C2orf69, C3AR1, C5AR1, C6orf47, CALHM6, CALM2, CALR, CALU, CAPG, CAPN10, CAPZB, CARD11, CARS1, CASP3, CASTOR2, CAV2, CCDC112, CCDC24, CCDC28B, CCDC71L, CCDC88A, CCDC88B, CCDC9B, CCL2, CCL20, CCN4, CCNA2, CCNB1, CCNB2, CCNDBP1, CCNG2, CCR5, CCRL2, CCT5, CD109, CD151, CD160, CD2, CD247, CD2BP2, CD300LB, CD36, CD3G, CD48, CD52, CD53, CD69, CD72, CD74, CD80, CD83, CD84, CDC20, CDC45, CDC6, CDC7, CDCA5, CDH15, CDHR2, CDK1, CDKN1A, CDKN2B, CDKN2D, CDKN3, CENPF, CENPK, CENPU, CENPW, CEP55, CEP78, CFL1, CH25H, CHCHD1, CHEK1, CHI3L1, CHMP2B, CHMP6, CHPF2, CHST11, CHST9, CIDEC, CIMAP1B, CKAP4, CKLF, CKS2, CLDN11, CLEC11A, CLEC4A, CLEC4E, CLEC5A, CLIC1, CMTM3, CNKSR1, COA7, COL1A1, COL1A2, COL3A1, COL4A1, COL5A1, COL5A3, COMMD4, COMMD5, COMMD8, COMT, COMTD1, COPG1, COPS9, CORO1A, CORO1C, COTL1, CPXM1, CPZ, CRELD2, CRY1, CRYBG3, CSF3R, CSGALNACT2, CSPG5, CSRP2, CST7, CSTF2, CTSC, CTSS, CTTNBP2NL, CXCL10, CXCR3, CXCR4, CXCR6, CYB561, CYB561D2, CYTH2, CYTH4, DAGLA, DAPK3, DCK, DCSTAMP, DCTN2, DDA1, DDAH2, DDIT3, DDIT4, DDX39A, DDX41, DENR, DHRS7B, DHRS9, DLGAP5, DMTN, DNAH2, DNAJB11, DNAJB5, DNAJC3, DNAJC6, DNASE2B, DNM1L, DOCK11, DOCK3, DOCK6, DOK7, DPP3, DPYSL2, DRAM1, DTL, DTNA, DUSP1, DUSP5, DUSP8, DUT, E2F1, E2F3, E2F7, ECT2, EEF1A2, EEIG1, EFCAB11, EGR2, EGR3, EHD4, EID1, EMILIN2, EML2, EMP3, ENOPH1, ENPP5, EOGT, EPHA3, EPHB2, EPPK1, EPSTI1, ERICH5, ERLEC1, ETV3, EVI2A, EZH2, EZR, F2RL3, FAABTP, FABP4, FABP5, FAM111A, FAM199X, FAM78A, FAP, FAR1, FASLG, FASN, FBXL6, FBXO30, FBXO45, FCAMR, FCGR1A, FEN1, FERMT3, FEZ2, FGF21, FGF23, FGL2, FGR, FIBP, FICD, FKBP14, FLII, FMNL1, FNDC1, FNDC5, FOSB, FOXK2, FSCN1, FSD1L, FTSJ1, FUT4, FZD2, GABARAP, GALNT1, GALNT10, GALNT18, GAPT, GAS6, GAS7, GDF15, GEMIN7, GFPT1, GGCT, GLI2, GLIPR1, GLIPR2, GLIS2, GLRX3, GMFG, GMPPB, GNA13, GNPTAB, GOLM1, GP1BA, GPC4, GPD1, GPNMB, GPR141, GPR174, GPR34, GPR65, GPSM3, GRIN2D, GRWD1, GSKIP, GTPBP2, GTSE1, GXYLT2, GYPC, GZMA, GZMK, H1-3, H2AZ1, H2AZ2, H2BC10, H2BC11, HAVCR2, HBEGF, HCK, HCST, HELLS, HEXB, HGH1, HIC1, HK1, HK2, HLA-DMA, HMGN1, HMMR, HNRNPAB, HPS1, HPSE, HSP90AB1, HSPA13, HSPA5, HSPH1, HTR7, HTRA1, HYOU1, ICOS, ID3, IER5, IER5L, IGSF3, IKBIP, IKBKG, IKZF1, IL1B, IMPDH1, INAFM2, IP6K2, IQGAP3, IRF7, ITGA11, ITGA4, ITGAE, ITGAV, ITGAX, ITPRIP, ITPRIPL2, JOSD2, JUN, JUND, KCNAB2, KCNC3, KCND1, KCNJ5, KCNK13, KIAA0513, KIF14, KIF18A, KIF20A, KIF21B, KIF4A, KLF16, KLF4, KLHL29, KLHL6, KRT18, LAGE3, LAIR1, LAMC3, LAMP1, LAPTM5, LCP1, LEAP2, LFNG, LGALS3, LHFPL2, LIMK1, LIPA, LMNB2, LOXL4, LPAR5, LPAR6, LPL, LRRC25, LRRC42, LSM5, LUM, LY86, LY9, LY96, LYL1, LYSET, MACROH2A2, MAD2L1, MAMDC4, MANF, MAP1LC3A, MAPK11, MAPRE1, MATK, MCM10, MCM3, MCM6, MEAF6, MEAK7, MED10, MELK, METTL9, MFSD1, MGAT1, MGRN1, MILR1, MITF, MKI67, MMD, MMP19, MMP8, MMP9, MND1, MOB3A, MPP1, MRAP, MRAS, MRPL27, MRTO4, MSN, MSR1, MTCL1, MTF1, MTHFD1L, MYBL2, MYC, MYCBP, MYDGF, MYL12A, MYO1F, NABP1, NAGK, NALCN, NAT9, NCAPG, NCAPH, NCF2, NCLN, NDUFS8, NECAP2, NECTIN1, NETO2, NFATC2IP, NFKB2, NFKBIE, NGRN, NIBAN2, NIN, NKG7, NLRC4, NLRP3, NME2, NOD2, NPL, NPR3, NRBP1, NT5M, NUDT1, NUDT16L1, NUP93, OAZ2, OGFOD1, OGFRL1, OLFM2, OLFM4, OLR1, OPTN, OR52K2, ORC1, OSBPL11, OTULINL, OXSM, PACC1, PAQR4, PARPBP, PBK, PCLO, PCNA, PCSK5, PCYOX1L, PDCL3, PDE4A, PDE6G, PDF, PDGFA, PDHA1, PDLIM1, PFDN4, PFKFB4, PGAP4, PGP, PHC2, PHETA2, PHF24, PIEZO1, PIK3IP1, PIK3R2, PINK1, PKIB, PKP3, PLA2G7, PLAU, PLAUR, PLEK, PLEKHB2, PLEKHO1, PLEKHO2, PLK3, PLXDC2, PLXNC1, PNMA1, PNO1, POFUT4, POLR3D, PPA1, PPARD, PPDPF, PPFIA3, PPIC, PPM1F, PPM1G, PPP1R9B, PPP2R2C, PPP6C, PPRC1, PPT1, PRAM1, PRC1, PRKCD, PRR11, PRRC1, PSMA7, PSMB10, PTAFR, PTGER2, PTGFR, PTGIS, PTGS1, PTPA, PTPN7, PTPRC, PTPRE, PUSL1, PWWP2B, PYCARD, PYGB, PYROXD2, RAB18, RAB39A, RAB42, RAB4B, RAB7B, RAC2, RACGAP1, RAD51AP1, RAD51D, RANGAP1, RANGRF, RAP2A, RAP2B, RARRES1, RASEF, RB1, RCBTB1, RCC2, RECQL, RELB, RET, RGCC, RGS1, RGS10, RGS18, RGS9, RIOX2, RNASE6, RPP25, RPS19, RPS6KA1, RPS6KA4, RPS6KL1, RRM2B, RRS1, RTCB, RTN1, RTN2, RTN4IP1, S100A10, S100A11, S100A14, S100A4, S100A8, S1PR2, SAC3D1, SAMD11, SARNP, SASH3, SCIN, SCLT1, SCML4, SCOC, SCUBE1, SDF2L1, SEC11C, SEL1L, SELENOK, SEPTIN6, SERPINB8, SERPINH1, SERTAD1, SETX, SGK1, SGPP1, SH2D2A, SHCBP1, SHTN1, SIPA1, SLA, SLAMF7, SLAMF8, SLAMF9, SLC19A1, SLC1A3, SLC26A2, SLC29A3, SLC2A5, SLC2A6, SLC38A7, SLC43A2, SLC4A2, SLC66A3, SLC6A6, SLC7A6, SLC9A6, SLC9D1, SMC1B, SMIM13, SMIM30, SMYD2, SNX11, SNX20, SNX32, SOBP, SORT1, SOX4, SPI1, SPNS2, SPRYD3, SPSB1, SPTSSA, SRC, SRD5A2, SRGN, SRPX, SRPX2, ST6GALNAC4, STK10, STMN2, STX11, STX3, SUB1, SUCO, SUSD1, SYK, SYT12, TAGLN2, TAP1, TARBP1, TASL, TAX1BP3, TBC1D10B, TBC1D10C, TCEAL9, TCF19, TCIRG1, TESK1, TFG, TGFB1, TGFBI, THBS2, THEMIS2, THY1, TIFAB, TIGAR, TIMP1, TIPE2, TLR7, TLR8, TM4SF19, TMED3, TMEM128, TMEM144, TMEM150B, TMEM165, TMEM167A, TMEM171, TMEM198, TMEM258, TMEM263, TMEM60, TMEM63A, TMEM9B, TMSB4X, TNF, TNFAIP2, TNFAIP8, TNFSF13, TNFSF15, TNNI2, TOP2A, TOR3A, TPD52L2, TPX2, TRADD, TRAF2, TRAPPC14, TRAT1, TREM2, TREML1, TRIP6, TRPV2, TSC22D1, TSPAN3, TSSC4, TTK, TTYH3, TWSG1, TXNDC9, TYMS, TYROBP, UAP1L1, UBD, UBE2C, UBE2J1, UBE2O, UBLCP1, UBQLN4, UBTF, UBXN11, UHRF1, UNC5B, UQCRQ, URM1, UTP18, VAMP8, VASP, VCP, VOPP1, VPS18, WDHD1, WDR46, WFS1, WIPF3, WNT11, YWHAH, ZBTB8A, ZMAT3, ZNF382, ZNF385A, ZNF436, ZNF703, ZNF786, ZUP1, ZWINT

Column: mmc4.xlsx-Genes_opp_dir_Human_NAS-SYMBOL
Caption: Multimedia component 4
Genes (435): AAGAB, ABAT, ABCB11, ABCC4, ABR, ACADSB, ACER2, ACKR3, ACKR5, ADAMTSL2, ADM, ADPRH, ADPRS, AEN, AGXT, AIF1, AKR1B1, ALDH6A1, AMDHD1, AMT, ANGPTL2, ANKZF1, ANLN, APOF, AQP4, AR, ARF3, ARFGAP2, ARHGAP11A, ARHGAP30, ARHGDIA, ARHGEF16, ARID4A, ARL2BP, ARL6IP5, ARPC5, ASAH1, ASS1, ATL3, AURKB, AZGP1, B3GNT5, BAK1, BATF, BCAP29, BIRC5, BTG2, CA14, CALHM6, CALU, CARD11, CASTOR2, CCDC88B, CCL2, CCN4, CCNA2, CCNB1, CCNB2, CCNG2, CCR5, CD151, CD2, CD36, CD52, CD72, CD74, CD83, CDC20, CDC6, CDCA5, CDH15, CDK1, CDKN1A, CDKN3, CENPW, CEP55, CEP78, CHEK1, CHMP2B, CHST11, CIDEC, CKAP4, CLDN14, CLEC11A, CLEC4A, CLU, CMTM3, CNOT4, COBLL1, COL1A1, COL1A2, COL3A1, COL4A1, COL5A1, COMT, CORO1A, CORO1C, CPN1, CPS1, CPXM1, CPZ, CRELD2, CRY2, CSDE1, CSGALNACT2, CST7, CSTF2, CTTNBP2NL, CUL3, CXCL10, CYB561, CYP1A2, CYP7B1, DAGLA, DCAF11, DCAF6, DCK, DDIT4, DDX39A, DHRS1, DHRS7B, DMTN, DNAJC12, DNM1L, DPYSL2, DTL, DUSP5, E2F1, E2F3, E2F7, ECT2, EEIG1, EFCAB11, EHD4, EID1, EIF5, EMP2, ENPP5, EPB41L5, EPHA3, EPHB2, EPHX2, EPSTI1, ETNK2, F2, FABP4, FAM111A, FAM149B1, FAM221A, FAM78A, FAR1, FBXO31, FBXO46, FCGR1A, FEN1, FERMT3, FEZ2, FGB, FGG, FGL2, FGR, FICD, FNDC1, FOSB, FSCN1, GALNT1, GALNT10, GALNT18, GAS6, GCAT, GCHFR, GCNT2, GFPT1, GGCT, GLIPR2, GLS2, GNE, GNPTAB, GOLM1, GPR174, GPR65, GSKIP, GTSE1, GYPC, GYS2, GZMK, H1-3, HAAO, HABP2, HCK, HELLS, HEXB, HGD, HIC1, HK1, HK2, HLA-DMA, HMMR, HOMER2, HPSE, HSPA13, HTRA1, HYOU1, IFT46, IGF1, IGFBP2, IKBIP, IL1B, IL1RAP, IL6R, IMPA1, IQGAP3, IRF7, ITFG2, ITGA11, ITGA4, ITIH1, ITPR2, ITPRIP, ITPRIPL2, JUN, KCND1, KCNK1, KIAA0513, KIF14, KIF20A, KIF21B, KIF4A, KLF15, KLHL6, KRT18, KYNU, LAMP1, LCAT, LFNG, LIMK1, LIPA, LMNB2, LOXL4, LPAR6, LPP, LRIG1, LRRC25, LUM, LY86, MACO1, MACROH2A2, MAN2A1, MANF, MAOA, MAP2K5, MAVS, MCCC1, MCM3, MCM6, MELK, METTL9, MFSD1, MKI67, MPP1, MRAP, MSN, MSR1, MTARC1, MTHFD1, MTMR7, MXI1, NAB1, NABP1, NAGK, NCAPG, NCAPH, NDRG2, NECTIN3, NFATC3, NIBAN2, NIN, NOD2, NPL, NR5A2, NUDT16L1, NUP93, OAT, ORC1, OSBPL11, OSBPL9, OSGIN1, OTULINL, OXSM, P2RX3, PARPBP, PBK, PCYOX1L, PDE4A, PDGFA, PDHA1, PDK2, PECR, PGM1, PGP, PHETA2, PIAS2, PIEZO1, PKIB, PLD6, PLEKHO1, PLEKHO2, PLG, PLXDC2, PLXNC1, POFUT4, PPIC, PPP1R9B, PPP4R4, PPT1, PRC1, PRCC, PRKRA, PRR11, PTGER2, PTGIS, PTGS1, PTPN7, PTPRC, PYROXD2, RAB17, RAB39A, RAC2, RACGAP1, RAD51AP1, RAD51D, RANGAP1, RARRES1, RBBP6, RBM25, RCL1, RIC3, RIOX2, RNASE6, RNF169, RORA, RPS6KA4, RTN1, RTN4IP1, S100A10, S100A11, SARDH, SASH3, SCIN, SCLY, SCML4, SCOC, SCUBE1, SEL1L, SERPINC1, SERPINF2, SERPING1, SERPINH1, SFXN2, SHCBP1, SHTN1, SLA, SLAMF9, SLC16A10, SLC1A3, SLC26A2, SLC38A3, SLC3A1, SLC6A13, SLC7A2, SLC9A6, SLTM, SMYD2, SNX11, SNX20, SORT1, SPNS2, SPRYD3, SPSB1, SRGN, SRPX, SRPX2, SSBP3, SSRP1, ST3GAL1, STK10, STK40, SUCO, SYK, TAGLN2, TAP1, TCF19, TGFBI, THBS2, THEMIS2, TIFAB, TIMP1, TMED3, TMEM165, TMEM167A, TMEM263, TMEM9B, TMSB4X, TOM1L1, TOP2A, TOR3A, TPX2, TRIM24, TSC22D1, TSPAN3, TTC38, TTK, TTYH3, TWSG1, TXLNG, UAP1L1, UBD, UBE2C, UBE2O, UBR2, UHRF1, UNC5B, USPL1, VOPP1, VPS18, VPS54, WDHD1, WDR33, WIPF3, WNT11, XYLB, YWHAH, ZHX3, ZMAT3, ZNF395

Column: mmc4.xlsx-Genes_same_dir_Human_NAS-SYMBOL
Caption: Multimedia component 4
Genes (166): ABCG2, ACKR2, ADAMTSL3, ADHFE1, AGL, ALPL, ANKRD46, AOX1, AP2S1, APOC1, ARPC4, ARRDC3, ATP7B, AZIN1, BCAP31, C2orf69, CAPN10, CASP3, CCDC24, CCNG1, CCT5, CDHR2, CENPC, CEP192, CHCHD1, COMMD4, COMMD5, CPD, CPED1, CPQ, CPSF6, CSPG5, CSRP2, CTPS1, CXADR, DAPK3, DCBLD2, DCT, DENR, DIAPH2, DNAJC3, DNASE2B, DNM1, EPS8, FAABTP, FAM185A, FAN1, FBXL4, FBXL6, FLNB, FSBP, FTSJ1, GABARAP, GDF15, GLRX3, GMFG, GPC4, GPNMB, H2AZ1, H2AZ2, HSD17B11, IGSF10, INVS, KBTBD11, KCNC3, KCNT2, KHDC4, KIAA1191, KIAA1958, KLF16, L3MBTL3, LAGE3, LEAP2, LEMD3, LRRC28, LRRC39, MAP1LC3A, MASTL, MCM10, MET, METTL27, MOGAT1, MRTO4, MTAP, MTMR10, MYCBP, MYDGF, NAAA, NAT9, NCLN, NDUFS8, NSUN6, OGFRL1, ORC2, PCLO, PCOLCE, PCP4L1, PCSK5, PDF, PHAF1, PHLDB2, PHTF1, PIGV, PIK3C2G, PIK3R1, PINK1, PLEKHM3, PLSCR4, PPA1, PPARA, PPDPF, PPM1G, PSD3, PSMA7, PSMB10, PTK2B, PWWP2B, RALGPS2, RAP2A, RASEF, RCBTB1, RPS19, RTCB, SARNP, SCN8A, SELENOK, SEPTIN10, SGPP1, SHPRH, SLC16A7, SLC19A1, SLC23A2, SLC25A37, SLC35D2, SLC38A7, SLC4A2, SLC6A6, SMIM13, SMPDL3A, SORBS1, SORBS2, SPTSSA, SUB1, TFPI, THOC5, TMED8, TMEM128, TMEM198, TMEM60, TMTC1, TOR1AIP2, TRADD, TRIP6, TTC21B, UBQLN4, UQCRQ, USP24, VAMP8, VWA8, WDR46, XRN1, ZBTB37, ZBTB44, ZNF385A, ZWINT, ZYG11A

Column: mmc4.xlsx-Genes_opp_dir_Human_Fibrosis-SYMBOL
Caption: Multimedia component 4
Genes (275): ADAMDEC1, ADAMTS2, ADAMTSL2, ADGRF1, AEBP1, AEN, AFAP1, AKR1B1, ALDH1A3, ALDH2, AMACR, AMT, ANGPTL2, ANKS4B, ANLN, APOBEC3H, APOE, ARHGEF39, ARL4C, ASAP1, ASF1B, ASPDH, B3GNT9, BARD1, BATF, BGN, BHMT2, BTG2, BUB1, C1orf198, CAPN2, CCDC146, CCDC3, CCDC8, CCDC80, CCL2, CCN2, CCND1, CCR2, CCR5, CD2, CD248, CD52, CD8A, CDC42SE1, CDC6, CDK1, CDK10, CDKN1A, CDKN3, CEP55, CGAS, CHEK1, CHST15, CIDEC, CIITA, CILP, CLEC11A, CLSPN, CMTM3, COL14A1, COL1A1, COL1A2, COL3A1, COL4A2, COL5A1, COL6A3, COL8A2, CPXM1, CPZ, CXCL10, CXCL12, CYGB, CYP4V2, CYYR1, DACT3, DAGLA, DEPDC1, DNMT1, DPEP1, DPT, DPYS, DPYSL3, DSCC1, DTL, E2F1, E2F7, E2F8, ECT2, EDA2R, EEIG2, EFEMP1, EFEMP2, EPHA3, EPHB2, FANCI, FAS, FAT1, FBLN5, FBN1, FCGR1A, FHL2, FILIP1L, FKBP10, FMNL3, FMOD, FNDC1, FRMD6, FUBP3, GEM, GGT5, GINS2, GJA5, GLIPR2, GLS, GPR174, GRAP2, GUCY1A1, GYG1, H1-3, HAAO, HAND2, HELLS, HGF, HRCT1, IGDCC4, IGFALS, IL7, IMPA1, INMT, IQGAP3, ISLR, ITGBL1, ITPR2, JAM3, JCAD, KIF26B, KIF4A, KIRREL1, KLC4, KNTC1, LAMA2, LAYN, LBH, LHX6, LIF, LOXL1, LOXL4, LRRC32, MAP1A, MASP2, MAT1A, MCM2, MCM3, MCM5, MCM6, MDFI, MELK, MEOX1, MEX3B, MFAP2, MMP2, MRC2, MS4A1, MXRA8, MYADM, MZB1, N4BP2L1, NAGS, NCAPG, NCAPH, NEURL1B, NEURL3, NFATC1, NRG1, OAT, ORC1, OSBPL3, OSMR, OTULINL, PAPLN, PBK, PCYOX1L, PDE4D, PDE7A, PDGFA, PDLIM3, PEA15, PECAM1, PGM1, PHACTR1, PHETA2, PHLDA3, PIPOX, PKDREJ, PKP1, PLVAP, PODN, POU2AF1, PRELP, PRKACA, PROCR, PRSS23, PSMC3IP, PTGDS, PTGIS, PTK7, RAB31, RARG, RASA3, RASGRP1, RGS4, RHOH, RMI2, RNASE6, ROBO1, S100A11, SACK1B, SELENON, SEMA7A, SEPTIN8, SERPINE2, SLAMF1, SLC16A10, SLC16A7, SLC1A3, SLC35F2, SLC38A1, SLC45A4, SLC51B, SOD3, SORD, SP140, SPA17, SPIB, SRPX2, SSC5D, SSH2, STC1, SUSD2, SVEP1, TC2N, TCF19, TGFB1I1, TGFB3, TGFBI, THBD, THBS2, THEMIS, TIMP1, TIMP2, TIPE3, TMEM200A, TMEM204, TNFRSF21, TPM4, TTC36, TTC6, TUBB3, TUBB6, UBD, UBE2C, UHRF1, UNC5B, VCAN, VDR, VIM, VOPP1, VWF, WDHD1, WIPF1, XRCC2, YWHAZ, ZBP1, ZMAT3

Column: mmc4.xlsx-Genes_same_dir_Human_Fibrosis-SYMBOL
Caption: Multimedia component 4
Genes (47): ABCA5, ADGRV1, AKAP9, ARL4D, BDKRB2, CDK14, CHRDL2, COL25A1, COX7A1, CPED1, DEPDC5, FAM169A, FYB2, GDF15, GOLIM4, GPC4, HJV, HSPB8, IER3, IL7R, KANK1, KBTBD11, KDR, KNOP1, LIMA1, LRRC55, MAFF, MPDZ, NTN4, NUAK2, PDE4C, PDK4, PLEKHB1, QPCT, RELN, RNF24, SFRP5, SIK2, SLC6A6, SLCO2A1, SMG1, STAB2, TJP2, TK1, TMEM243, TTYH1, ZWINT

Column: mmc4.xlsx-Genes_only_sign_Human_Fibrosis-SYMBOL
Caption: Multimedia component 4
Genes (342): AAK1, ABCD2, ABHD15, ACAT1, ADGRA3, ADGRE5, ADGRG1, ADRB2, AKAP6, ALDH3A1, ALOX15B, ALOX5AP, ANKRD1, ANKRD28, ANKRD29, ANO4, ANXA1, APLP1, APOA5, ARHGAP20, ARHGEF2, ARHGEF25, ARID5B, ARMC9, ARNT2, ASB4, ATP10A, BACE2, BAX, BCAT1, BCL2, BEAN1, BIRC3, BRSK1, C1QTNF5, CA13, CABYR, CACNA1C, CACNB3, CAP2, CAPG, CAPN11, CARMIL3, CBR4, CCDC32, CCL20, CCN1, CCNE1, CCNY, CCR4, CD226, CD27, CD3G, CD40LG, CD48, CD5, CD53, CD69, CD93, CDC42EP3, CDC42EP5, CDC45, CDC7, CDKN2C, CENPH, CENPK, CENPU, CFAP300, CGN, CHD3, CHI3L1, CHST3, CHST9, CIDEB, CITED4, CLCF1, CLDN11, CLIC6, CLIP4, CLSTN2, CLXN, COL4A4, COQ8A, CSMD1, CTDNEP1, CXCL6, CXCL9, CXCR4, DCDC2, DCSTAMP, DERL3, DGKA, DPAGT1, DTNA, DTX3, DUSP10, DZIP1L, EGFLAM, EIF2AK4, ELAC1, ELAPOR2, EMILIN2, ENAH, ENTPD1, EVI2A, F13A1, F2RL1, FABP5, FAM184A, FANCD2, FAP, FERMT1, FGD1, FGD4, FGD6, FHOD1, FILIP1, FLNA, FSTL3, FXYD1, GALNT17, GAPT, GBGT1, GFI1, GINS1, GIPC3, GLI2, GLIPR1, GLIS2, GMIP, GP1BA, GPD1, GPR176, GPR183, GPR68, GPR88, GPRIN2, GPRIN3, GPX3, GRIA3, GRIK3, GRK5, GSN, HELZ, HLA-DOA, HSPA2, HSPB2, HTR7, ICOS, IER5, ING1, INTS6L, IRF4, ITGAV, ITGB3, ITGB5, ITK, JCHAIN, KATNIP, KCNA3, KCNJ5, KCNK3, KIF18A, KIF2A, KITLG, KLF6, KLHL29, KRT80, LAMC2, LAMC3, LARP6, LDHD, LEF1, LGALS3, LMCD1, LOC728392, LONRF3, LRP6, LRRC75A, LTBP2, LXN, LYPD1, LZTS1, MACROD2, MAML2, MAP2, MAPRE1, MAST1, MCUB, MFAP3L, MFSD6, MICAL1, MICU1, MISP, MMP11, MND1, MTFR1, MTHFD2, MUC1, MYBL2, MYC, MYO16, MYOF, MYOM1, NALCN, NCAM2, NCF2, NCK2, NDE1, NETO2, NFASC, NFE2L3, NHLRC3, NKD2, NOAZFP, NR3C2, NRM, NRXN1, NWD2, OLR1, PAN2, PAQR4, PBX4, PCNA, PCNX2, PDZK1IP1, PEX5, PFKP, PHF19, PHF24, PHLDB1, PIK3CG, PKDCC, PKIA, PLA2G5, PLAG1, PLAU, PLK3, PLP1, PLPP2, PLXDC1, PRAG1, PROM1, PRPSAP1, PTGES, PTPN22, PYGO1, RAB39B, RAB7B, RARB, RASAL1, RASSF2, RASSF3, RDH10, RELL1, RFC4, RGCC, RGS1, RND2, ROR2, RRAD, RTKN2, S100A4, S1PR2, SAMD11, SAMD3, SCPEP1, SCTR, SDHA, SEZ6L2, SFMBT2, SH3BGRL3, SHISA2, SHISAL1, SIT1, SLA2, SLAMF7, SLAMF8, SLC30A10, SLC34A2, SLC41A2, SLC44A3, SLC44A4, SLC7A1, SLC7A6, SLCO3A1, SMC1B, SMPDL3B, SNTB1, SNTG1, SOWAHB, SOX4, SPAG9, SPHK1, SPINT1, SRGAP3, STK17B, STMN2, SULT1E1, SV2A, SVIL, SWAP70, TAF4B, TAX1BP3, TCEAL9, TEAD2, TFEC, TFF2, THY1, TICRR, TMEM132A, TMEM156, TNFAIP8, TNFSF12, TNFSF15, TNFSF8, TPPP3, TRAF1, TRAT1, TROAP, TRPC3, TTC9, TTLL1, TYMS, UBE2Q2, UBE2T, UBE2U, UNC5C, UPK1B, USH2A, VASH2, WDR76, WNT10A, WNT4, XKR4, YWHAB, ZC3H12C, ZFHX4, ZMAT1, ZNF101, ZNF382, ZNF703

Column: mmc4.xlsx-Genes_only_sign_Human_NAS-SYMBOL
Caption: Multimedia component 4
Genes (699): AACS, AADAT, ABCA6, ABCA8, ABCB7, ABCB8, ABCC10, ABCC5, ABI3, ABRACL, ACAD11, ACHE, ACLY, ACOX2, ACTG2, ACVR1C, ACVR2B, ADA, ADAM17, ADCK1, ADCY1, ADGRA3, ADGRG6, ADH6, ADO, AFF1, AGMO, AGTPBP1, AJM1, ALOX5AP, ALPK3, AMER1, AMIGO2, AMPD3, ANGEL2, ANKRD1, ANKRD29, ANO4, ANPEP, ANXA1, APBB1IP, APOBR, AQP9, ARF1, ARF6, ARHGAP35, ARHGAP9, ARHGEF12, ARL4A, ARLN, ARMCX3, ARPC1B, ARPC2, ARPC5L, ARPP19, ARRDC2, ASB4, ASH1L, ASPA, ATF3, ATG101, ATG2B, ATG7, ATOSA, ATXN7L2, B3GALT6, B3GLCT, BBS4, BCAT1, BICDL1, BLNK, BLVRA, BMP2, BPNT2, BRIP1, BSG, C10orf62, C11orf71, C3AR1, C4BPA, C5AR1, C6orf47, C8A, CALM2, CALR, CAPG, CAPZB, CARS1, CAV2, CCDC112, CCDC138, CCDC181, CCDC28B, CCDC71L, CCDC88A, CCDC9B, CCL20, CCNDBP1, CCRL2, CD109, CD160, CD247, CD2BP2, CD300LB, CD3G, CD48, CD53, CD69, CD80, CD84, CDC45, CDC7, CDKN1B, CDKN2B, CDKN2D, CDNF, CELF1, CENPF, CENPK, CENPU, CENPV, CERS6, CFL1, CH25H, CHD6, CHI3L1, CHMP6, CHN2, CHPF2, CHST9, CIMAP1B, CKLF, CKS2, CLDN11, CLDN12, CLEC4E, CLEC5A, CLIC1, CLPX, CMYA5, CNKSR1, CNST, COA7, COL5A3, COMMD8, COMTD1, COPG1, COPS9, COTL1, CP, CPEB3, CRY1, CRYBG3, CSF3R, CTDSP2, CTSC, CTSS, CXCR3, CXCR4, CXCR6, CXXC4, CYB561D2, CYFIP2, CYP1A1, CYTH2, CYTH4, DCSTAMP, DCTD, DCTN2, DCUN1D4, DDA1, DDAH2, DDIT3, DDX41, DEPDC7, DHRS9, DIDO1, DIS3, DLGAP5, DMD, DMRTA1, DNAH2, DNAH5, DNAH6, DNAJB11, DNAJB5, DNAJC6, DOCK11, DOCK3, DOCK6, DOK7, DPP3, DRAM1, DTNA, DUSP1, DUSP8, DUT, DYRK1A, EEF1A2, EFHD1, EFNA1, EGR2, EGR3, ELF2, ELL2, ELMO1, EMILIN2, EML2, EMP3, ENOPH1, EOGT, EPAS1, EPHA7, EPPK1, ERCC6, ERICH5, ERLEC1, ERMAP, ERN1, ETV3, EVI2A, EZH2, EZR, F2RL3, FABP5, FAM199X, FANCL, FAP, FASLG, FASN, FBXO21, FBXO30, FBXO45, FCAMR, FERMT2, FGF21, FGF23, FHIP1A, FIBP, FKBP14, FLII, FMNL1, FMO4, FNDC5, FNIP2, FOXJ3, FOXK2, FSD1L, FUT4, FZD2, GABPB2, GAPT, GAREM1, GAS7, GCDH, GEMIN7, GLCE, GLI2, GLIPR1, GLIS2, GMPPB, GNA13, GP1BA, GPD1, GPHN, GPR141, GPR34, GPR88, GPSM3, GRAMD2B, GREM1, GRHPR, GRIK3, GRIN2D, GRTP1, GRWD1, GSTM4, GTPBP2, GXYLT2, GZMA, H2BC10, H2BC11, HAO2, HAVCR2, HBEGF, HCST, HECTD1, HGH1, HLF, HMGN1, HNF4G, HNRNPAB, HORMAD2, HPS1, HSP90AB1, HSPA5, HSPH1, HTR7, ICE2, ICOS, ID3, IER5, IER5L, IFT88, IGF2, IGSF23, IGSF3, IKBKG, IKZF1, IKZF5, IMPA2, IMPDH1, INAFM2, INSR, INTS4, IP6K2, IQGAP2, ITCH, ITGAE, ITGAV, ITGAX, JMJD1C, JOSD2, JUND, JUP, KAT6B, KAT7, KCNAB2, KCNJ5, KCNK13, KCNMA1, KDF1, KDM7A, KIF18A, KIF27, KL, KLF12, KLF4, KLHL29, KTN1, LAIR1, LAMC3, LAPTM5, LCP1, LETMD1, LGALS3, LHFPL2, LMTK2, LPAR5, LPL, LRP4, LRRC3, LRRC42, LRRFIP1, LSM5, LY9, LY96, LYL1, LYSET, MAD2L1, MAGI3, MAMDC4, MAML3, MAMLD1, MAN1C1, MAPK11, MAPRE1, MARF1, MAST1, MATK, MBNL3, MBP, MCC, MEAF6, MEAK7, MED10, MED13, METAP1, METTL17, MGAT1, MGRN1, MILR1, MITF, MMD, MMP19, MMP8, MMP9, MND1, MOB3A, MRAS, MREG, MROH7, MRPL27, MTCL1, MTF1, MTHFD1L, MYBL2, MYC, MYCL, MYL12A, MYO16, MYO1F, MYOC, N4BP2L2, NAALADL2, NALCN, NCAM1, NCF2, NCOA1, NCOR1, NECAP2, NECTIN1, NETO2, NEU3, NFATC2IP, NFE2L2, NFKB2, NFKBIE, NFKBIZ, NFYC, NGRN, NIPAL1, NIPBL, NKG7, NLRC4, NLRP3, NME2, NMNAT3, NOS1AP, NPR3, NR1I3, NR3C2, NRBP1, NT5E, NT5M, NUDT1, NUP107, OAZ2, OGFOD1, OLFM2, OLFM4, OLR1, OPTN, OR52K2, OXNAD1, PACC1, PAIP2B, PAQR4, PATJ, PBRM1, PCMTD2, PCNA, PCNX1, PDCL3, PDE3B, PDE6G, PDLIM1, PDLIM5, PFDN4, PFKFB4, PGAP4, PHC2, PHF24, PHF3, PHLPP1, PIK3IP1, PIK3R2, PKP3, PLA2G7, PLAU, PLAUR, PLEK, PLEKHA6, PLEKHB2, PLK3, PLP1, PNMA1, PNO1, POLR1B, POLR3D, PON3, PPARD, PPFIA3, PPM1F, PPP2R2C, PPP6C, PPP6R3, PPRC1, PRAM1, PRKAA1, PRKAG2, PRKCD, PRRC1, PTAFR, PTCHD1, PTGFR, PTPA, PTPN3, PTPRD, PTPRE, PUSL1, PYCARD, PYGB, RAB18, RAB42, RAB4B, RAB7B, RAI14, RALGAPA2, RANGRF, RAP2B, RASSF10, RB1, RBFOX2, RBL2, RCC2, RCOR3, RDH12, RECQL, RELB, RET, REV1, RGCC, RGS1, RGS10, RGS18, RGS9, RHBDD1, RND2, RPP25, RPS6KA1, RPS6KL1, RRM2B, RRS1, RTN2, RUNDC3B, S100A14, S100A4, S100A8, S1PR2, SAC3D1, SAMD11, SBF2, SCAPER, SCLT1, SCN9A, SCYL3, SDF2L1, SEC11C, SEC14L2, SEMA5A, SEPSECS, SEPTIN6, SERPINA11, SERPINB8, SERTAD1, SETBP1, SETX, SFT2D3, SGK1, SH2D2A, SH3D19, SIPA1, SLAMF7, SLAMF8, SLC10A5, SLC13A5, SLC17A3, SLC25A27, SLC27A6, SLC29A3, SLC2A12, SLC2A5, SLC2A6, SLC43A2, SLC51A, SLC66A3, SLC7A6, SLC9D1, SLCO4C1, SLK, SMC1B, SMIM30, SMIM9, SNX31, SNX32, SNX33, SOBP, SOCS2, SOX4, SOX5, SPAG9, SPEN, SPI1, SRC, SRD5A2, SRSF5, ST3GAL6, ST6GALNAC4, STAT5B, STAT6, STK3, STMN2, STRN3, STX11, STX3, SULT1E1, SUSD1, SYT12, TADA1, TAF3, TAPT1, TARBP1, TASL, TAX1BP3, TBC1D10B, TBC1D10C, TBC1D2, TBC1D5, TCEAL9, TCIRG1, TESK1, TFG, TGFB1, THRB, THY1, TIGAR, TIPE2, TLR7, TLR8, TM4SF19, TMEM120A, TMEM144, TMEM150B, TMEM171, TMEM258, TMEM35A, TMEM63A, TNF, TNFAIP2, TNFAIP8, TNFSF13, TNFSF15, TNNI2, TNRC6B, TNRC6C, TOR1AIP1, TPD52L2, TPP2, TRABD2B, TRAF2, TRAM2, TRANK1, TRAPPC14, TRAT1, TREM2, TREML1, TRPV2, TSPYL4, TSSC4, TTC12, TTC17, TUBGCP3, TXNDC9, TYMS, TYROBP, UBE2J1, UBLCP1, UBTF, UBXN11, URM1, USP30, UTP18, VASP, VCP, VSIG10, WAC, WDFY3, WDR37, WDR59, WDR83, WFS1, WWC2, XNDC1N, ZBTB20, ZBTB8A, ZFP1, ZKSCAN1, ZNF207, ZNF292, ZNF334, ZNF382, ZNF407, ZNF436, ZNF507, ZNF638, ZNF703, ZNF786, ZUP1
